Paper: PMC3189215
Gene lists read by software from the paper's tables and supplementary files (Rummagene). Names were converted to human gene symbols, whatever the organism studied; row order is not kept.

Column: pone.0025443.s006.xls-Table_S2-Unnamed_6
Caption: The top ten canonical pathways over-represented among our target genes were (Figure S4A and **Table S2**)  Top ten canonical pathways in the Ingenuity Pathway Analysis of the 662 genes predicted to be targets of 11 differentially expressed miRNAs. The target genes and their respective miRNA in each pathway are indicated. The ratio corresponds to the number of genes in a pathway that were in our target gene list divided by the total number of genes in that pathway. The p-value is calculated using the right-tailed Fisher exact test and takes into account the number of genes in our dataset in a given pathway and the total number of genes associated with that function in IPA's database. The ratio and the significance are measures of the amount and confidence, respectively, of association of a given canonical pathway with the data.(XLS)  Click here for additional data file
Genes (58): NRIP1, SMAD1, SEMA3A, SMARCA2, CALM2, ADCY1, NRP1, PPP3R1, PIM1, CAMK2G, SGK1, GRM5, GALNT3, MAPK14, DBT, ENPP5, MECP2, PPP1R12A, USP37, USP15, USP25, GALNT1, DNMT3A, USP3, UBE2G1, UBE2I, UBE2J1, ITPR1, NAMPT, UBE2D1, USP32, IGFBP3, PNRC1, UBE2F, NEDD4L, ST8SIA3, CACNA1C, PAK6, GALNT2, USP6, GRK6, PTEN, HIF1A, TAF4, CAMK2D, NT5E, PRKAA1, GTF2H1, NEDD4, RHOB, SMAD5, ST3GAL5, UBE2H, ARID4B, ST8SIA4, PSMD7, CDK6, UBE4B

Column: pone.0025443.s007.xls-Table_S3-Unnamed_3
Caption: statistically significant peaks corresponding to 238 unique genes, ranging in size from 100–416 bp (**Table S3**)  ChIP-seq target genes containing the α-synuclein enriched regions overlapping with the transcribed sequences.(XLS)  Click here for additional data file
Genes (227): TUBGCP3, TRIO, LGTN, PROM1, CTNNA1, ACACB, DENND1A, KPNA7, COL22A1, RGCC, PITPNM3, PCCA, PTPRG, UIMC1, SWAP70, DPP6, LMX1B, ZBTB49, EPHA6, AMFR, HS3ST4, PSMD1, ADGRV1, ASTN1, GREB1, DEPDC1B, EPB41L4B, CAV3, GPHN, SERGEF, TMEFF2, GLRA2, HIVEP3, CUX1, STARD8, ZP3, ARHGAP28, RS1, BAGE5, SNCAIP, NUP54, ELOVL2, RBPMS, ADGRB1, SPAG16, FGF13, SYMPK, ZFHX3, GCGR, COL25A1, FSTL4, H2BC13, SORCS3, NEDD4, KLHL29, THNSL2, ARHGAP10, FAT3, USP3, ASAP1, RIOK3, PXDN, MYT1L, ASIC2, LINGO2, TMX4, COMMD7, ZBTB20, PARVB, RASA3, PREX2, STXBP2, RAPGEF4, FNDC3A, ST8SIA1, MAL, MICAL2, MAGI2, LAMA1, SRPK1, GRM5, MECP2, VPS35L, CFAP47, RBMS3, NLGN4X, POLG, ASB7, BAGE4, DACH1, CAMTA1, EHBP1, ASTN2, AGMO, WIPF1, ADGRL1, USP6, SV2C, PTPRD, GALR1, SLC39A14, STKLD1, CLCN4, HSBP1L1, SHISAL1, XYLT1, OOSP2, ANK1, XRCC1, JARID2, RAD50, MPPED1, SGCZ, TTC4, ADRA1A, RBFOX1, SORCS2, PABPC5, SFMBT2, ADAMTSL2, RBM6, INPP4B, LY86, ARHGEF10, SLCO2A1, MGAT5, ATXN7, CDH4, COLEC11, CTNND2, SLC30A10, POLN, ANTXRL, ROBO2, CALN1, KDM6A, ERC1, JAKMIP3, HFM1, SLC2A14, BTNL9, STK32A, CADPS2, PLXNA4, OSCAR, ANAPC7, PHEX, CPLX1, UBR2, FBLN2, PDGFB, PKHD1L1, CCDC102B, IL1R2, DNAH8, CREB3L3, PIP5K1C, C3, ANXA10, BAGE, PTPRJ, STYXL1, SGCD, HS2ST1, NTM, FCHSD2, CHRM3, FGGY, DOK5, CFAP20DC, OSBPL1A, FRS2, TNFRSF13B, SPATA6L, ANXA2, CADM2, DBH, KLF8, INPP1, KCNIP1, MAP4K4, TNFSF13B, PAK3, NACC2, VWA3B, PCDH15, ARHGAP15, MOGAT1, CNTNAP3, AMPH, CERS5, UTRN, PRKCG, ZP4, CSMD1, ADARB2, ANO2, ESR1, KLHL13, NCALD, RAB5IF, MCF2L, SACK1F, SH3BGRL, TMEM154, NRXN3, RAPH1, MLXIPL, WWC1, ZNF75D, PRDM16, MAPKAPK3, CRACR2A, JADE3, OLAH, ADD3, FGF12, CHD5, CPNE3, INSR, TAFA5, BAGE3, DLEC1, SNTG2, TMEM243, CDKL5, CNST

Column: pone.0025443.s008.xls-Table_S4-Unnamed_2
Caption: expressed miRNAs belonging to the glycosphingolipid biosynthesis - ganglioseries and the protein ubiquitination pathways (**Table S4**)  Allelic association results for SNPs in the glycosphingolipid biosynthesis - ganglioseries and the protein ubiquitination pathway target genes.(XLS)  Click here for additional data file
Genes (20): USP15, USP32, USP6, USP25, DBT, NEDD4L, UBE2F, ST3GAL5, USP3, UBE2G1, UBE4B, UBE2I, UBE2D1, PSMD7, ST8SIA4, USP37, ST8SIA3, UBE2J1, UBE2H, NEDD4

Column: pone.0025443.s005.xls-Table_S1-Unnamed_4
Caption: target genes, and the remaining eleven miRNAs were predicted to target 662 unique genes (**Table S1**)  959 target genes (662 unique genes) predicted by miRecords for 11 differentially expressed miRNAs. Only genes that are predicted to be targets by at least six softwares are shown.(XLS)  Click here for additional data file
Genes (656): ZDHHC21, PIK3IP1, DSEL, KIF3A, RAPGEF4, IMPDH1, RASD1, COL11A1, INSIG1, IGF2R, PSMD7, FBN1, TSHZ3, DESI2, ANKS1A, CRK, PCK1, TRAK2, ULK2, ARL6IP6, PCDHA2, ACAP2, USP25, GPR37, PNN, ZFP36L1, TIMCC, SENP5, KLF13, LIN28B, UBE2I, CHAC1, GALNT7, TASP1, COL4A4, DCUN1D3, PCDHA7, UBE2J1, SMARCD2, ATXN1, TET1, ACSL4, FOXF2, SBF2, GRM5, ADGRL3, KBTBD8, VPS4B, GLYR1, SZRD1, TBC1D15, LAMC1, CAMSAP1, G3BP2, PAPOLA, COL13A1, PAX3, DDAH1, TMEM47, CHSY1, FAM241A, RTN1, ADAM19, HOXA1, BLOC1S2, SNX5, COL10A1, DNMT3B, TRIM2, SPOPL, COL5A3, TOGARAM1, FOXG1, PPP1R12A, COL6A3, ARID4B, LRIG1, PDGFC, COL19A1, EREG, SGK1, OTUD4, ZNF512B, IREB2, CNOT7, ACVR1, DTNA, CALCR, GABRA4, TRPC3, IRF4, CAV2, NAMPT, EPHB3, SREK1IP1, NIPA1, E2F7, MICAL1, BRINP3, ANXA7, CCDC28A, B3GNT5, TSLIG3A, WEE1, ZFAND5, TENT2, SOCS5, RAB5A, BAZ2B, SLC16A14, ZEB2, PER2, UBE4B, SLC38A2, AGO1, GPR137B, TDG, DGKH, SEMA6D, RAP2C, IFI30, RAB15, INHBB, DIP2A, NAP1L5, RNF19A, HMGCS1, PHTF2, ELK3, SNX27, MECP2, CLIP1, BTBD3, KLHL28, HIF3A, BHLHE41, TAF4, USP15, ADNP, LRRC17, ALDH5A1, ELF2, RMND5A, SNN, RAB8B, SNIP1, ARFGEF1, YWHAZ, PPIC, ASPN, COMMD2, HPGD, USP3, PEDS1, STK39, ERG, CAMK2D, AFTPH, COL4A1, CAPZA1, DBT, TWIST1, SLC1A1, PPARA, NAALADL2, TMEM183A, ATG14, PCGF5, PRLR, ATP2B1, LPL, PATL1, TP53INP1, KL, TDRD7, MTDH, NAA25, PRICKLE2, ACTC1, FBXO8, KPNA3, SLC1A2, WDR1, SH3RF1, NAPB, TGOLN2, HMGN3, ATP10A, SULF1, CACNA1C, MAP3K11, DNMT3A, BRD1, AHR, PTER, PTPN13, SMARCA2, TMEFF1, MKRN3, NR3C2, CCDC141, SS18L1, SNX16, WDFY3, ATG16L1, SYT10, PRKAB2, MIGA1, ANKRD13C, ANKRD17, DYNLL2, RBMS1, NPAS2, DMRT3, OMG, SMARCC1, NAV1, DCP2, CCDC88A, PCDH9, KCNA4, N4BP2L1, MLF1, AMPD3, NHS, ADAMTS9, NECAP1, RAB34, GULP1, IP6K3, FMR1, PCDHA3, PIK3R3, STIM2, SAT1, RSBN1, ACSL3, PLPPR4, PAK6, MCL1, PSME4, MEX3B, STRBP, ST8SIA3, FAM43A, ZNF12, ZNF462, NRIP1, INTU, KAT6A, C9orf72, WDR45B, IGFBP3, PRKAA1, FA2H, CHFR, TTC13, CAMTA1, PMEPA1, PCDH10, PHAF1, KMT5B, EAF1, UNC5C, ZBTB18, DNAJC13, MAX, RNF11, RNF111, CBLN2, BECN1, SMAD1, FOXD1, BNC1, SMPD3, CELF3, EIF5A2, NAA15, CLOCK, RAB22A, TRIM37, SLC24A3, MFAP3, MED12L, WDR7, BCL11B, STK35, REEP4, EIF4A2, DIO2, MAPK14, MORF4L1, PCDHA1, SOX4, ANKS1B, RAB30, RBM24, NPTN, RAB10, PGM2L1, BOD1, STK4, NEUROD1, SLC44A1, JOSD1, WNT1, SSX2IP, PTGFRN, ZNF280B, NEBL, BPTF, GALNT3, RHOB, SCYL3, NREP, HAS3, BCL11A, GALNT2, HDAC4, CCND2, USP37, MBNL1, CCNYL1, SLC45A3, COL5A2, TENT5B, GLCE, CAMK2G, CCNL1, MIMS2, KMT5C, AKAP13, ZNF3, COL4A5, PRDM1, ACTR1A, JAKMIP1, BTBD7, QKI, WDR47, SNAI1, TMEM263, KCTD5, PCDH18, MEOX2, MAT2A, NR4A2, AP2A1, SYPL1, OXR1, ADAMTS18, ZNRF1, SETD3, ENOX2, PPP1R2, SLC4A7, CHST1, RUNX1, MAML1, RESF1, MAP1B, KCNK1, CERS5, TUBB2A, GSKIP, DOLPP1, GIGYF2, PCDHA8, SOCS3, RBM5, BMPR2, MMD, CLTC, YPEL5, PCDHAC2, ZCCHC2, TMCC1, ELMOD2, PEX5L, SPEN, ZFPM2, PIANP, SIRT1, CHD9, RGL1, MEX3C, PCDHA12, HLF, MARK1, ARC, EPB41L1, GAB1, AGPAT4, NRP1, CREBRF, SMOC2, TMEM50B, DPYSL2, GLDC, SYNGR3, BRWD3, AKAP1, XKR6, ARID4A, PTGS2, SLC7A10, E2F8, VKORC1L1, PTP4A1, CDK6, HBP1, IL1A, CFL2, SACS, TOB1, ZMYND11, NT5E, TIA1, MAN1A2, SGCB, SMAD5, PPP3R1, OAF, BTAF1, PNRC1, RHO, PLOD2, NEDD4L, NFAT5, RAB5IF, SPTAN1, DLG5, PCDHA6, DOCK3, LRRC8D, ABCA1, PIM1, PFKFB3, CD200, UBE2G1, PHF13, C2orf42, SLC6A6, ADM, AFF1, CCNT2, UBE2H, ARRDC3, YTHDF3, RRAD, TFEB, STX2, WNK3, TGM3, COL3A1, ABHD2, LONRF1, EDEM3, KDM2A, MPPED2, RFX6, RANBP10, BNIP3L, EN2, CCDC43, LARGE1, SENP1, CPNE8, USP6, COL4A2, GTF2H1, PPP4R4, GJA1, MAB21L1, ZNF644, COL15A1, VCF1, RTF1, NCEH1, MYCN, CPSF2, ASXL2, EXOC5, HIF1A, STRADB, NFIA, SPRY1, CCSER2, FAP, FRMPD1, ZNF217, SLC22A23, STAC, MDFIC, MACIR, ATXN7, PTEN, HAND1, ATP1A2, GRB10, MIER3, EML4, MB21D2, TRIM63, SKIDA1, ERLIN1, DCX, DAAM1, SESTD1, DDIT4, ITPR1, UBE2D1, YPEL3, HLX, HMGCR, PCDHA13, SOX9, GALNT1, ATP2B2, ZNF410, XPR1, B4GALT5, COL1A1, CADPS, NSD3, TRIB2, GNAI2, TNRC6A, GDA, NAV3, ALS2, LIN28A, NEDD4, LCLAT1, ABCC4, PRKD3, POU3F2, OSBP, CDK19, SNX2, NPEPL1, ST8SIA4, NASP, COL2A1, JAKMIP2, MEMO1, PAN3, ADAMTS3, USP32, SNX24, UBE2F, CSMD1, ZBTB10, ZNF362, COL1A2, DENND6A, GARRE1, GNPNAT1, AMER1, DSTYK, FAM110B, CEP350, S1PR1, UBR3, COL9A1, NKRF, ARPP19, TBC1D10B, CCDC117, IKZF4, SMIM14, RAP1GDS1, PDHX, PMP22, RPS6KA6, PCDHA4, KLHL20, ITGA6, NAV2, ISL1, EIF5, SPHK2, TLL2, UBL3, TMEM87A, ABR, ATP6V1B2, ZDHHC5, PFN2, DLL4, CLDN1, ELOVL5, SEC23A, SEMA3A, ELL2, FYCO1, TMEM169, ATG5, MYRF, CELSR1, CHMP2B, KCNJ12, ARHGAP1, ABCB7, CLCN5, ST3GAL5, MBNL3, ZNF236, SV2A, SCN8A, RAD23B, REEP3, ARHGAP12, FOXJ2, ZNF282, PCDHA10, ADAM12, MPHOSPH9, TMEM184B, ATL2, TFAP2C, TAB3, MID1IP1, KCNJ2, AGO4, CCNJ, CHD7, EPC2, SNX4, SNAP25, ENPP5, PPM1D, ADCY1, CLIP4, R3HDM1, OSBPL11, PDIK1L, ATP2C1, RNF145, CELSR3, NFIB, SP4, ANO1, IRF1, BAG4, GRK6, PCDHA5, CALM2, BCL9, HMGA2, RIN2, NAA40, PCDHAC1, ESR1, BLMH, CCNK
